Source: Rummagene, which extracts columns of genes from supplementary tables. Genes are given as human symbols even where the study used another organism, and not in the table's order.

Genes (8): ERBB3, ERBB2, MLH1, FBXW7, APC, PIK3CA, KRAS, CDK12
Column: Table_1.xlsx-Sheet1-Gene
Caption: Click here for additional data file

Paper: PMC9545900
